Source: Rummagene, which extracts columns of genes from supplementary tables. Genes are given as human symbols even where the study used another organism, and not in the table's order.

Genes (71): ASXL1 ASXL2 BCOR BCORL1 BRAF BRCC3 CBL CBLB CEBPA CREBBP CSF1R CSF3R CTCF CUX1 DNMT3A EED EP300 ETNK1 ETV6 EZH2 FLT3 GATA1 GATA2 GATA3 GNA13 GNAS GNB1 IDH1 IDH2 IKZF1 IKZF2 IKZF3 JAK1 JAK2 JAK3 KDM6A KIT KMT2A KRAS LUC7L2 MPL NF1 NPM1 NRAS PDS5B PHF6 PHIP PPM1D PRPF8 PTEN PTPN11 RAD21 RUNX1 SETBP1 SETD2 SETDB1 SF1 SF3A1 SF3B1 SMC1A SMC3 SRSF2 STAG1 STAG2 SUZ12 TET2 TP53 U2AF1 U2AF2 WT1 ZRSR2
Column: ACEL-20-e13366-s003.xlsx-Supplementary_Table_S6-Supplementary_Table_S6
Caption: recurrently mutated in hematological malignancies as previously described (Jaiswal et al., 2017) (see Table **S6**)  Table S6  Click here for additional data file

Genes (26): ASXL1 ASXL2 BCORL1 BRCC3 CBL CTCF DNMT3A ETNK1 GNAS GNB1 IDH2 JAK2 KRAS MPL PDS5B PHIP PPM1D RAD21 SETDB1 SF3B1 SMC3 SRSF2 STAG2 TET2 TP53 ZRSR2
Column: ACEL-20-e13366-s001.xlsx-Supplementary_Table_S7-Unnamed_2
Caption: S6. A full list of variants identified in this study are included in Table **S7**  Table S7  Click here for additional data file

Genes (12): CBL DNMT3A ETNK1 IDH2 JAK2 KRAS NPM1 NRAS PPM1D SRSF2 TET2 TP53
Column: ACEL-20-e13366-s001.xlsx-Supplementary_Table_S7-Unnamed_3
Caption: S6. A full list of variants identified in this study are included in Table **S7**  Table S7  Click here for additional data file

Paper: PMC8208788
